Paper: PMC12562650
Gene lists read by software from the paper's tables and supplementary files (Rummagene). Names were converted to human gene symbols, whatever the organism studied; row order is not kept.

Column: genes-16-01204.nxml-Table_2-Gene_Name
Genes (20): ACAD9 ATXN1 BMERB1 CCR1 CCR2 CCR3 CCR5 CCRL2 CD5 CD6 CLMP GMPR GRAMD1B IQSEC1 LCK MARF1 MYH11 NDE1 SLIT3 USP28
